Gene lists read by software from the paper's tables and supplementary files (Rummagene). Names were converted to human gene symbols, whatever the organism studied; row order is not kept.

Genes (7): VHL, CDK4, CDK6, CRBN, BRD4, ALK, CDK9
Column: cb2c00076.nxml--Unnamed_1
Caption: available PROTAC data set, which included PROTACs targeting BRD4 and PROTACs targeting CDK proteins (**Table 1**)  Cell Painting Activity Score (Grit) for Published PROTACstargetBRD4CDK6CDK4/6CDK4VHLCRBNCDK9ALKIKZF1, IKZF3

Paper: PMC9295119
